Paper: PMC11925728
Source: Rummagene, which extracts columns of genes from supplementary tables. Genes are given as human symbols even where the study used another organism, and not in the table's order.

Column: gkaf200_supplemental_file.pdf-3-Unnamed_1
Genes (37): AP2A1, ATXN2, CAPRIN1, CLTC, DDX5, DRG1, EEF2, EIF3M, EIF4G2, FXR1, G3BP1, G3BP2, GLUD1, HADHA, HNRNPU, HNRNPUL2, HSPB1, ILF2, IMPDH2, LGALS7, MOV10, PABPC1, PARP1, PCBP1, PCBP2, PRKDC, PRKRA, PRRX1, PYCR2, RTRAF, SERBP1, SPATS2L, STAU2, TMPO, TSLIG3B, XRCC5, XRCC6

Column: gkaf200_supplemental_file.pdf-4-DDX17
Genes (37): ARF4, ATXN2, ATXN2L, CLTC, DDX5, DDX6, DHX30, EEF2, EIF2S3, EIF4G2, FXR1, FXR2, G3BP2, GLUD1, HLTF, HNRNPUL2, HSPB1, ILF2, IMPDH2, IPO8, MAP4K4, NUFIP2, PABPC4, PCBP1, PCBP2, PRKDC, PURB, PYCR2, RTRAF, RUVBL2, SLC1A3, SSBP1, STAU1, STAU2, TMPO, XRN2, ZC3H15

Column: gkaf200_supplemental_file.pdf-5-TFAM
Genes (42): AP2A1, AP3M1, CAPRIN1, CDC73, CIRBP, CNN2, CNP, DDX39A, DHX9, DRG1, DYNLL2, EFTUD2, EIF3M, EXOSC10, FAM120C, FUBP3, G3BP1, GTF2I, ILK, MSI2, NUDC, PABPC4, PARP1, PFKM, PPFIBP1, PRKAR1A, PRKRA, PRPS2, PRRX1, RBM14, SERBP1, SNRNP70, SPATS2L, SSRP1, TCF25, TSLIG3A, TSLIG3B, U2AF1, UPF1, XRCC5, XRCC6, ZC3HAV1

Column: gkaf200_supplemental_file.pdf-6-PABPC1
Genes (17): EIF3A, EIF4A1, ELAVL1, HNRNPU, IGF2BP2, IGF2BP3, ILF3, LARP1, MAP4K4, MSH6, PRKDC, PRRX1, XRCC4, XRCC5, XRCC6, YBX1, YBX3
